Paper: PMC5749175
Source: Rummagene, which extracts columns of genes from supplementary tables. Genes are given as human symbols even where the study used another organism, and not in the table's order.

Column: supp_gr.219683.116_Supplemental_Table_S6.xlsx-R2val-Unnamed_1
Caption: Supplemental Material
Genes (57): PPRC1, CPEB2, RBM8A, FXR2, FXR1, RBM38, SRSF3, RBMS3, RBM5, IGF2BP2, RBM24, DAZAP1, PABPC5, KHDRBS1, G3BP2, HNRNPR, RBM46, TIA1, FMR1, ZCRB1, ELAVL1, TARDBP, SNRPA, SNRNP70, RALY, YBX2, CELF6, RBM28, SYNCRIP, CELF4, RBM42, RBM41, KHDRBS2, PABPC3, SRSF7, HNRNPC, PCBP2, MATR3, KHDRBS3, HNRNPCL1, QKI, CNOT4, RBM47, SRSF1, RBM6, HNRNPA2B1, SNRPB2, HNRNPDL, HNRNPL, HNRNPA1L2, PCBP1, EIF2S1, SRSF9, ZNF638, IGF2BP3, U2AF2, RBM45
